Paper: PMC6863809 (part 1 of 2)
Source: Rummagene, which extracts columns of genes from supplementary tables. Genes are given as human symbols even where the study used another organism, and not in the table's order.

Column: Table_2.xlsx-Day_5_Upregulated-Unnamed_1
Caption: for downstream analyses and are provided in Supplemental Table 1 (for time-dependent effects) and **Supplemental Table 2**  List of differentially expressed genes (DEGs) found in the contrasts “day 5 treated over day 5 control,” “day 10 treated over day 10 control,” “day 20 treated over day 20 control,” and “day 30 treated over day 30 control.” All genes listed passed the criteria of P < 0.01 and FDR < 0.1 (False Discovery Rate, adjusted P-value)  Click here for additional data file
Genes (41): CKB, EMP1, ASS1, LMNA, RALY, ACTA1, CRYAB, VWA1, MYL9, THY1, PSTPIP2, CD5L, HSPG2, MYO1C, ARHGDIB, KCTD10, SRPX2, EHD1, IDO1, HYAL2, MAPRE1, IDH2, EHD2, ACTA2, FXYD5, IDO2, ITPK1, PNCK, CAVIN1, CAMK1, MYL12A, CNN1, CSRP1, ABRACL, FLNA, ADGRD1, MSN, ACTG2, PLEC, ACSL5, MFGE8

Column: Table_2.xlsx-Day_5_Downregulated-Unnamed_1
Genes (23): NCAM2, HYDIN, CLK4, RYR3, CA8, CLK1, AOC2, FAM193B, LEMD2, ANKRD50, ARMCX5, ADGRL2, TP53INP1, ARHGEF11, GTPBP3, USP12, STK35, CAPN3, PLS1, LHCGR, AVPR1A, NOD1, FKBP11

Column: Table_2.xlsx-Day_20_Upregulated-Unnamed_1
Genes (1014): TERB1, RND1, CGREF1, SGK1, CPO, ELOVL2, MAEL, HENMT1, PLEKHA7, RPL12, RPL35, SPOCK2, THSD4, CORO2A, H2AZ1, NYNRIN, NOL4, FAIM2, TNK1, CLIC2, SMO, NR4A1, EPB41, ZNF143, FBXW12, TLE1, NRN1, ATP1A2, ARHGAP10, A1BG, PTGER4, DND1, RPS4X, PALD1, CFAP161, RPL8, PTGDS, TBXAS1, TGFB3, FRAS1, IL13RA1, HMGN2, SLC43A3, COLEC11, CHST10, CLEC2L, CACNG7, PRKAR1B, DCHS1, COQ8A, GAL3ST4, MIOX, KAT7, GINS2, CCL8, SNRPD1, RPS27A, PLAUR, ERBB2, TRAF6, EFHC2, C6orf52, TDG, PADI6, TADA3, NUP160, SLITRK2, TBC1D1, KCNQ2, GAL, CHST4, CH25H, NSMCE4A, UTP25, CRLF2, MAP3K8, JUP, SLC7A7, MCM4, TMEM240, POC1A, EIF3H, ALAS2, STMN1, FEZ1, CDH18, CDK2, ARL4A, TACC3, XKRX, SMARCD3, ORC1, CDH12, ANKRD37, NEO1, RAB29, PLAGL1, B4GALNT4, BCL2L11, MFSD2A, CRABP2, PUS7, TMEM108, ADAMTS8, DHODH, POGLUT2, POLR1D, NLRP14, CTDSPL2, ZP2, RFC3, LPCAT1, TCOF1, ADAD1, ADCY8, ADAMTS16, OLFM1, NEDD9, PLPPR5, MKRN2, RPS14, SMG9, CCDC8, CCNE2, GRTP1, REEP6, OSR2, ASB2, SLC45A1, GPAT2, FAM53C, MARK1, ENTPD3, NUP210, FAM216B, RFC4, CLDN1, SPTBN2, CCNO, MAFF, CMTM3, ERRFI1, HAP1, ADAMTS4, CRY2, ATP6V0A4, NDNF, NFKBIA, ST3GAL6, LMNA, CHI3L1, SUSD2, IQCB1, LTBP1, ACP3, SEC14L2, PTGER2, GEM, TFPI, RPL28, ZAR1L, HAUS8, RPL5, DIPK1B, APBA2, EMP1, OTX2, SPATA22, CNTN4, CPA3, RPL13A, ESRP1, GASK1A, SNRPD2, THBS1, NRG2, MYC, TMEM119, IFT43, FSTL5, PPARGC1A, RPS5, KPNA7, CCDC117, EIF3G, RPS3, ERF, RHOB, AQP1, SYT9, ANO6, ETS2, MCM7, SULT1E1, ZNF395, EXOSC2, TDP1, B3GALT2, FLCN, IL6, LCK, SPC25, SERPINA12, USE1, KCNG3, TIPE3, PDGFRA, TRIM50, AKT3, GLT8D2, ACTG2, BLK, SFRP4, SAA1, POU6F2, RGS10, ILF3, PCIF1, TLE2, TRIP13, ITIH2, TEAD3, FGF9, ICAM1, CPNE7, ANXA1, PLSCR4, IER2, GLP1R, CLDN10, TNC, EFNB3, ENO2, TMEM98, BEX5, MCM5, DNPEP, FKBP6, SLC30A8, ARID5A, PROM1, TSPAN4, LLGL2, GCSAML, MACROH2A2, TFDP2, EPCAM, TBC1D16, DUOX2, PDZK1, SYNE3, ARHGEF5, ZSCAN21, SLC1A7, MPPED1, CUX2, TMEM100, ADGRB3, CCL5, SMPDL3A, IL17RD, DNAJB4, MCM2, FSIP1, LMNB1, CPAMD8, NAB2, HNRNPA1, TCF23, DLG2, CD44, TMEM183A, ADAD2, CENPN, TMC3, SFRP5, PHKA2, CD38, RPS7, EPHB2, BTG2, TNFSF12, MYH11, CWF19L1, PXDC1, CD9, EIF4A3, HPSE, MIDN, PNLDC1, NELL1, CCN1, UCP1, TLE7, BMERB1, LHX9, SSRP1, SLC25A6, TPM2, SDR16C5, TUBB, GAD1, RPL18, TESC, FOSB, ZNF791, RPS19, RSPO2, PLA2G1B, ZNF548, NDRG2, ANP32B, TAGLN, RPL24, TRIB1, RAP1GAP2, KTI12, ARNT, ZNF639, TNFAIP3, ZNF541, SALL1, LAG3, SOCS3, FBLN1, NME7, NLRP8, YAP1, SERTAD3, UCMA, PLEK2, RPL7A, MS4A2, ZFPM2, TTL, UGT8, IL1B, POLR2C, SRSF7, CCL2, MAD1L1, CABYR, TLR7, IFI6, CCDC3, ADCY2, RPL27A, CNTNAP4, PIWIL1, RTTN, BOLA1, PLA2G5, MAGEL2, UAP1, ZP4, SYMPK, LRRN1, TXNDC12, MMP14, NLRP9, DTNA, CYP26A1, C1QTNF2, TRMT1, PRSS35, STXBP6, EIF4B, GALNTL5, SKP2, PRAME, RPL27, RPL4, EIF3K, MAP2, SHISA2, PLPP4, ACTL6A, VIL1, LSAMP, GIMAP4, CD48, GPX7, CLIP3, SHF, HS3ST1, COL16A1, GATA4, PATL2, TMEM132C, FANCD2, SERPINE2, PTK7, CDK19, LEPR, PTPRS, FAM229B, MDGA1, USP50, EEF2, SLC26A7, ADGRB2, CCDC167, CA9, ESR1, PM20D1, THBS4, ENTREP1, BMAL1, DPT, B3GNT3, IL10RA, RACK1, TMEM117, PQBP1, GDF9, GFRA3, TEX30, CDCA7L, ARHGDIG, TRIM28, CHL1, PIK3C2B, DUS4L, KCNQ5, RGS4, RPS27, PFDN5, CORIN, GYG1, CEMIP, IRF6, PLXNB1, COQ10A, LIN7A, KCND3, OLFML1, SLC52A3, ERLIN1, FHL1, RPL11, RPS17, METTL8, NTF3, CDH3, NR4A2, AP1M2, RUVBL2, INA, ARRDC3, SLC38A5, SLC35F1, MAGEB16, CD69, RFPL4B, PSMB9, PALM, ITGAL, MAP1LC3C, FRZB, NFYB, PDE4A, FGF1, SLC13A4, KLF11, PKNOX2, FGFR4, STK31, TPH1, RPS26, FAS, UBE3D, SNCAIP, PPP1R13B, P4HA1, GPR19, TRIB2, RPLP0, FARS2, MOB3B, DPH1, FXYD4, LRFN5, GRB7, ZDBF2, FAU, RPL18A, BTG1, HTR1D, GNG4, EGR2, HTRA1, PENK, INHBB, ZP3, CCL4, RBPMS, KLHL13, TREM1, NODAL, CCNL1, PPP1R15A, CIBAR2, SORCS2, POLR1E, NCMAP, GATA5, BCL7C, TNNI3, MFAP2, CD3G, PHACTR1, CSRNP1, NFIX, MBTPS1, ALKAL1, FOXP2, SLC30A3, FASLG, AHCY, COL14A1, DAB1, TUT1, VCAN, TYMS, GIP, WIF1, SEC31A, NLRP5, MUC20, NPM1, USP44, PSME3IP1, BOC, CRACD, FAM180A, CCNF, C2CD2, CCT4, PLAC8, LRRN3, IGSF3, BMF, NOBOX, SCML2, PA2G4, PDGFRL, UXS1, NGEF, TUBAL3, NLGN3, MCM3, CDCA5, RPL14, SHFL, ENC1, BEX3, POLD1, RPL7, ARMC2, CHN2, ALX1, ANGPTL1, KCNA6, SYT1, VRTN, PIM1, MCOLN3, GPC3, RCAN1, ACKR3, NAALADL2, MYLIP, NXT2, RASSF4, IGFBP6, SNCA, CENPU, RALA, TGFBI, GZMB, OCA2, PPP1R10, SERPINA3, DDX4, NOTUM, CCL24, PTN, IL15RA, CENPV, COMMD2, CUZD1, PLK1, SLC44A5, FCER1A, RPS23, C1QTNF7, TMEM171, RDH10, ABRACL, LCT, GRB14, ST18, RDH12, HHIP, RPS10, LONRF1, EYA1, FOS, ABCB4, STC1, GADD45B, FBXO27, RASL11B, CDH11, CRISPLD1, HYI, SF3A2, TGIF2, FMOD, CTSW, TGIF1, PHB2, SCN2B, CDC42EP4, LBH, BMP6, CYGB, TRPC3, DPYSL3, HDAC5, GLI2, NTNG1, UGDH, NFKB1, CDK4, C18orf63, ZNF32, TMEM39A, MATN2, SPMIP11, ALYREF, EDC3, TSPAN8, ZNF555, GGT7, SPP1, GCAT, HOXA5, REPS1, GPR161, SCNN1A, PTMA, BTG4, RPS8, SLC2A3, NPAS2, TMEM74B, RPS15, COL1A2, PIEZO1, MYL2, PDGFC, PIWIL3, IL1A, EIF4A1, IZUMO1R, WNT6, NOTCH2, CAPN13, ROBO2, TUBB6, NPM3, FAM133B, HSPB8, GGT6, RNF19B, DCN, SRPX2, CDR2, JOSD1, L3MBTL4, FOXR1, MMP11, UNC80, COPRS, PCSK2, PPARG, NEMP1, RGS1, RASD1, COL6A2, MCHR1, MMP12, ACTN1, CFTR, LRRC17, SLC40A1, SLC38A11, SRGAP3, CERS4, NOP53, GLI1, PMP22, ESPL1, PBX1, TMEM163, GPNMB, HSD17B1, GULP1, EIF3L, CMSS1, RPL10A, CRTAC1, RPL22L1, MAP2K6, OGN, TMPRSS13, PHYHIPL, MARVELD3, RUNX1, CNKSR2, FRMD5, HSD17B14, LOXL1, BCL2L14, WWC1, LMNB2, CDC45, EZH1, DPP10, EBF4, NPY5R, MAMDC2, ZNF333, PRIM2, DKK3, FAM178B, STIP1, HBP1, PPP1R12B, MYL9, CCN2, SLC1A1, KLF15, JUNB, OLFML2B, DUOXA1, TENM3, MSANTD3-TMEFF1, POPDC3, SELENBP1, RHBDF2, DAG1, MOV10L1, WIPF3, ALDH1A1, PDLIM1, BCHE, EEF1A1, TDRD1, CXCL10, KIF22, HLF, CYB5R3, BMP2, RNF17, SERPINE1, DIPK2A, ARHGEF26, SLC25A33, IMPDH2, LIMS2, ANKRD13B, PRMT1, CDH19, A2M, OCLN, CCL26, LYPD3, ENPP6, TGFBR3, RAD51, FRMPD4, LAMC3, IL2RA, TRIM77, CARMIL1, HMCN2, BNC1, TMEM185B, RBP7, FKBP7, BARD1, CCL3, PRKG1, LALBA, GOLPH3L, MSR1, SLAMF7, EDA, CPE, PTPN2, RPL9, KLRD1, HNRNPD, USH2A, PPP2R2B, EFHC1, IGLON5, SERTAD1, TNFRSF19, EPB41L2, TLR6, AURKB, DUOX1, LHX8, PVALB, ASPN, BTBD3, DNAH7, NUDT2, COA1, SNRPG, ERH, KCNK13, COX6A2, RPS18, PKHD1, FST, RHPN2, NUP93, EGR3, UBE2U, SMOC2, ALPL, RECK, ZFP36, NT5C, TMEM35A, SORCS1, TM4SF1, GALNT15, DUSP10, KCNIP4, EMCN, TNIP3, GPR39, RPL35A, RPS16, FBXO5, IRF1, WDR19, MRAP2, KIF2C, SLC9B1, CNN2, ID3, RHOBTB1, ZBTB12, NIPAL2, CLSTN3, PCSK6, IL1RN, CACHD1, EMX2, TCEA2, RPS9, ELAVL2, EPCIP, FOXK1, CNRIP1, MTFR2, NPTX1, CBLN2, RPS12, DNAJB1, DDX25, SLC38A1, MERTK, SEC61G, ALDH1A2, NSG1, MOXD1, NCAPH2, ATF4, PLXDC1, RAVER2, SEPTIN3, AADAT, CYP27A1, LTBP4, PTPRD, HAS2, KCNQ3, ITGA9, RPL23A, YBX3, CHIC2, RPSA, RND3, RGS2, RAD9B, RIMBP2, IGF2, RPL23, DERL3, COL9A2, SLITRK4, EIF3D, SIPA1L2, RPS21, UBA52, BMP15, ANK1, BANP, TSPAN15, CLTCL1, LRATD1, EIF4E1B, BHLHE40, EFEMP2, FOXRED2, SYTL3, LMCD1, RPS11, ORC4, CENPP, GDF3, NLRP13, TOX2, CAP2, SEMA3C, PI16, ENO3, TCF21, MME, CACNA1G, FBL, SSBP2, TSPOAP1, CENPW, SERBP1, EEF1D, IFRD1, MT2A, RPL32, ADCY5, ADAMTSL4, SYNGR1, BPI, GLDC, CDON, METTL24, NBL1, BTF3, NFE2L3, SACK1D, SAXO1, NREP, MGMT, GPRASP1, ROR2, ELN, RPL19, CARD11, SPPL3, KIRREL3, ST14, ARSG, LRRC3B, DDIAS, OLFML3, ZAR1, LIPH, TEX10, ANGPTL7, ZC3H12A, HSPBAP1, TMEFF2, GRID1, RPS15A, DIRAS1, PGM5, FUT8, ATF3, SCN5A, TRDN, AURKC, FIGNL1, SELE, KLHL32, RPS6, PRELP, ACBD6, PPIC, IGFBP3, TUBB2A, SRF, NAA20, WEE2, SOSTDC1, COL4A6, RPL3, NXPE4, TRABD2A, ADRB2, CPZ, EGFLAM, PROS1, KCNIP1, EGR1, DHTKD1, NECTIN1, JUND

Column: Table_2.xlsx-Day_20_Downregulated-Unnamed_1
Genes (537): ENPP5, NEFM, H1-6, UGGT2, SETD7, PLAA, ORMDL1, MEIG1, ITGA6, DOK2, FNDC3A, ZNF132, TDRD15, CSTB, ANTXR2, KBTBD3, GALC, ACOT6, LPIN3, PTPRN, CHGA, PABIR2, MT-ND2, MITF, NAPG, CACNA1H, TRPA1, RGS5, TRIM37, MYO6, FER1L6, CAPN5, STBD1, ACADL, PTGFR, CROT, MAN2A2, LRP8, C1orf198, CCDC110, ANGPT1, HSPA4L, BLNK, CA12, NPR3, SEL1L, TNFAIP8, PDLIM5, TBX1, TMEM64, MMS22L, MRPL36, CCDC141, CCBE1, RGL3, RAPH1, GPD1L, GUCY1A2, DNAH5, RANBP17, EMP3, FGD4, TIGD2, ADAP2, TPGS2, F11, HPS3, FKBP5, PLEKHB1, KLHDC8A, DNAJC6, PAFAH1B1, GNAL, TTPA, UBE2G2, BSND, EPB41L3, PTPMT1, MAP1LC3A, ZMAT3, CFAP251, NGLY1, MT-ND4, TMEM209, SLC2A13, PLS3, PIAS1, EFCAB8, TLDC2, ARHGAP21, MALSU1, UNC13C, DYNLT3, TSPAN32, CCNA1, STAU2, NOSTRIN, PLOD2, NECAP2, DSG2, LAMC2, GARIN5A, UBASH3B, PIGH, LARP4, CFAP119, KBTBD8, EMC3, SGSM2, MYO3A, COX15, MYRIP, GPX3, KLHL42, SLCO1A2, PGPEP1L, OCIAD1, NAP1L2, CCDC50, PCSK5, PTPRB, TRAPPC6B, F5, ERO1B, IL3RA, KIF1A, ALKBH5, ILDR2, H2BC21, NECAB3, GCLM, NT5DC3, FAM241A, SLC35G1, FOLH1, FSHR, PEX11B, TWF1, PCDH7, OLFM3, FKBP3, CCDC47, AKIP1, DACT1, MDGA2, RUNX2, TMEM144, LRRK2, IQGAP2, CA8, ACOX1, DMXL2, LPGAT1, CCDC6, PRRT3, PDE7B, KIF21A, PABPC4, PIGX, EXOC8, PLEKHH1, TTLL7, CRYGS, MRS2, NUDT12, MXD1, COBL, ARHGEF11, SH2B3, CYYR1, SLC18A2, ZSCAN12, SALL2, ANOS1, ABCB6, NUCB2, RFLNB, MAGT1, DCLK2, NELL2, BOLA3, UEVLD, OPN3, RMDN2, CCDC80, ODR4, SGIP1, RTKN2, SOX17, CATSPER3, CTSL, MANEA, SCEL, KLHL3, NHSL1, SHANK1, NTNG2, SPEF2, MAGI1, FAT4, SLC35E1, SYTL2, ACOT12, GRK5, FXYD6, RANBP3L, ABCB5, FILIP1, KCNC4, GLRX2, SYNC, PYROXD1, CBLB, PIGM, ATP6V0E2, SYNJ1, NR5A2, KIF1B, CCDC136, ZC3H12C, MTSS2, DDHD1, DNER, VDAC2, STK35, WNK1, ANO4, PDIK1L, MECOM, STEAP2, PHAF1, ARFGAP3, ASPM, RALGPS1, RAB38, APOB, CMPK1, SNX10, CACNA2D1, NGRN, CAB39L, ZBTB41, FKBP11, CFAP53, EDEM3, MRTFB, AMACR, SH3TC2, MYCBPAP, NSD2, ARSD, MYO5A, RET, IL33, CEP126, ACOT4, PTPRE, CAST, RNF128, ABI3BP, MT-CO2, POLR3G, OSBPL1A, TMEM97, AKAP4, SHANK3, TMPRSS5, MOCS3, PWWP3B, MFSD1, ART3, SYT11, NPTX2, UVSSA, CPEB2, PERP, CREBL2, SLC66A3, KIAA0930, MTM1, RAI14, CCDC30, AAGAB, DHRS7, KIAA0319, NUDT19, GLS, AP3M2, AVPR1A, ATMIN, CD55, SEMA5B, PANK3, XKR4, SRGN, SERTM1, STK26, NCR3LG1, EOGT, PAK5, VMA21, TPBG, TM2D2, TRAPPC13, SLC16A14, NSUN7, MLLT11, ERC2, LAT2, RAB27B, PRLR, ACSL1, CCNYL1, ITGA2, NMNAT3, ENTPD4, PDRG1, LRP2BP, AP4B1, CSRNP3, IRX3, SAV1, ARL16, HEBP2, MAP1B, TMEM135, CSGALNACT1, QPCTL, SOD2, CNGB1, ARFGEF3, IQSEC1, UBA5, ACYP2, TTC14, ATP8B4, PCYOX1, IDS, PDE4D, DNAH1, DPYD, NPR1, NEK10, OSGIN2, ERCC4, CLIC3, KPNA1, MAP1A, DCLK1, GCNT7, SDHAF4, MRPS35, UBR3, YES1, TMEM151B, FDX1, CLSTN2, SLCO6A1, LIN54, PPM1H, USP27X, SLC25A23, KIF13B, COBLL1, SCOC, EPB41L1, DNM1L, RHOD, ENOSF1, SFT2D1, TTC9C, AAK1, TAPT1, CCDC107, FAM20B, CHGB, MATCAP1, KIF5C, MTERF1, THNSL2, LRIT3, ATP1B1, EDIL3, PLB1, RNASEK, SNTB1, VEZT, DIXDC1, DARS2, PRSS12, OTOF, PDE1C, CD2AP, NOL3, WIPI1, NRCAM, PCLO, ARL6, NQO1, TLR3, RNF149, MT-ATP8, MT-CYB, SLC67A2, MT-ND4L, C1GALT1, AP3M1, TNFRSF25, CHRDL1, GTF2A1, HPGDS, ARB2A, CD46, SHISA7, APMAP, TIGD4, RNF14, RBM47, NSL1, GPRC5B, CD99, CBR4, HTR1E, SPA17, ISCA2, KAT2B, EIF5A2, ANP32E, PIWIL4, STK39, PABIR1, SLC9A7, PTPN11, PRKAB2, CA5A, B3GAT2, TARS3, PLVAP, EPHA4, HLTF, TTC19, RYR1, RUNX3, TREH, TYW5, APBA1, DOCK4, AOC2, EML6, TCAIM, NHLRC2, MAST4, ADAM18, MYO7A, PLCB4, HIC2, GK5, ABTB3, TMEM236, HSDL2, PPFIA4, DLEC1, MED23, SNAP25, MORC1, SORBS2, PXMP4, ZFP28, RIDA, CDK8, SSX2IP, TTC39B, SPRYD7, STK38L, ETFDH, TMCO6, GPD2, CAMKK1, SEMA3D, PAQR3, NOD1, AKAP13, TSPYL2, PFKFB4, UHMK1, UNC79, DENND4C, TAL1, TBCCD1, LRRC57, PEX3, ATG16L2, PYROXD2, MT-ND3, SHCBP1L, RDH11, BTNL9, C11orf91, CORO6, SLC22A3, H2AC6, TOMM40L, ANKIB1, NBEAL1, ALOX12, TMEM33, SUGP2, FANK1, HYCC2, FAM177A1, SLC25A43, TGOLN2, ITPRID2, ATP6AP2, RAB9B, RREB1, RBKS, ENTPD5, MT-ATP6, RUFY4, SNX19, NIN, PDF, PHTF1, NDRG4, ELOVL5, PDE1B, ZNF366, HSD17B4, HERC2, BLVRB, LYSMD2, ZFP14, RDX, ZPR1, SPACA6, VWA5B2

Column: Table_2.xlsx-Day_30_Upregulated-Unnamed_1
Genes (279): THAP5, FOXRED1, HSPB8, KHK, PNISR, IDNK, PCM1, IBTK, MAP7D2, TNFSF9, ESF1, ZNF782, ELAPOR1, RPL23, SERPINF1, IGSF10, SPINT1, WIF1, BEX3, GOLGB1, EEA1, FYB1, ATP6V0A4, PHF3, GALNT3, SYNPR, HIF1A, NEK1, FXYD1, PSIP1, ZNF226, PTK2B, ZNF280D, GALT, PIBF1, TBX20, RPL35, RPL13, N4BP2, ZMAT1, PLOD2, GLMN, GCC2, MNS1, TEX9, PIM1, VWCE, ETAA1, RPL11, CA9, TPMT, DSC2, CCDC3, RPL8, PAQR8, ELAVL2, DNAJC2, ENO4, RBBP6, CEP83, CCDC172, TMEM236, SHTN1, LTF, TET1, DNAJC7, RPL7A, NUDT2, BAZ2B, EIF3H, SMC3, CCDC186, TCAF1, TBK1, EBNA1BP2, RPS24, LCT, APLP1, BCAP29, TFAP2B, TAGAP, IRAK1BP1, SENP6, SLC6A17, PTPN22, CEP128, JMJD1C, ADAM9, KCTD19, ITIH3, ZBTB41, ERCC6L2, DYNLT3, PRPF40A, CEBPZ, TRDN, NPHP3, CRADD, RFX8, LIN54, TPH1, RPL7, FRZB, TBC1D15, IFT81, CLCN1, NACA, UPF2, TRIM63, LEO1, ANPEP, OSR2, ZC3H6, KPNA7, SYDE2, UPF3B, CWC27, TTC7A, SLC13A2, SLC6A20, ABCA1, C6orf52, CPT1B, CPNE7, PCF11, ALDH1A1, ZFP37, MAPK13, TNFAIP2, ZNHIT2, KIF21A, EIF4B, GPALPP1, APPL1, FOXR1, ESCO1, RPS17, CCDC181, UCHL5, RPS6, RNF17, SSB, RPL4, RPS14, CCPG1, SCAMP5, BEND6, EEF1D, BTBD8, CLIP1, NEMF, OMD, KRT222, RPS23, AGBL3, PTPN20, DNAAF11, NPM3, PDGFRL, MAP3K15, KTN1, ANKRD12, ARHGAP5, EMB, MBNL1, CNTLN, MFAP5, HSD17B14, GK5, RBM34, PIK3CA, LRCH2, NT5C, BOD1L1, SCG3, VWDE, TAOK3, HORMAD2, TTC3, SCN1B, RAB30, FNDC4, ABCB4, PCDH10, MTMR7, TPR, RPL23A, RPS4X, AKAP9, DZIP3, RGS1, ME3, ARID4B, MT2A, PCMTD1, FGD4, RPS27A, LACTB2, NSRP1, GDF9, COPS2, RPS11, LRRC1, FAM111B, PYGB, MANEA, FHL1, RAD50, ZCRB1, SCN9A, LRRC9, ST3GAL6, FGL2, BDP1, GOLGA4, SHISA2, ACAP1, NTRK1, RPL35A, IFT74, DST, TAGLN, ACCS, MAP4K1, COIL, RSF1, TWSG1, TMF1, DNTTIP2, CBR3, TRIP11, RPL14, SNRPD1, EIF5B, ELF3, TAX1BP1, ZNF638, DPY19L4, ARHGAP6, RPS3, TPM2, GCNT7, CREG2, ACOX2, OGN, HENMT1, ARID4A, FXR1, ARL13B, SFRP4, KIF5B, ZNF821, ZNF292, RPS7, NIN, SYTL5, GLT8D2, LARP7, SELENBP1, ZAR1, INSRR, RB1CC1, PECR, CORO6, PDE5A, C1GALT1, LYVE1, LPAR1, EYA1, GSTM4, CENPC, NTN4, CCDC78, UFL1, LRRCC1, RPL3, NMNAT3, CSRNP3, RPL24

Column: Table_2.xlsx-Day_30_Downregulated-Unnamed_1
Genes (231): EDNRB, CRIP2, ANGPT2, TM7SF2, CBL, SLC13A1, SAT1, RAB5B, HEY1, NRP1, CASP10, SLC26A3, LYN, MRS2, RASAL2, LAMA4, ITGB1, CLTC, FDPS, CD34, ZNF697, AACS, SNX25, SLC37A3, SLC30A9, EPG5, PTH2R, PID1, SEC16A, CMKLR1, RALB, IL1R1, TMEM97, CDO1, MGAT3, KDR, EIF2AK2, PTPN14, DHCR7, ADAMDEC1, MRPS10, SCCPDH, CELF1, CTNNB1, SEMA3F, GABRA4, DAAM2, ALAS1, RAPGEF2, B4GALNT3, RAP2A, ZNF623, CD93, HERC6, DYSF, REN, TGM2, PLAAT1, SLC35G2, SH3PXD2B, UGT1A6, CD109, MTUS1, PRSS12, CP, LRRN4, IGFBP4, CASP8, ENTREP1, FNDC1, GRPEL2, CTHRC1, SFRP1, TMEM26, SLC34A2, ENPP5, HECTD4, CREB3L2, MET, CLASP1, ABLIM3, PTPRK, NID1, MFAP3, TMEM64, CDR2L, MAP2K4, PIK3R3, ACACA, NAV1, SELENOI, LRCH1, FLT1, LOXL2, CCND3, ZDHHC9, PPP1CB, FOLH1, APOL6, NDST1, ITIH2, RAB8B, NCKAP1, TFRC, OCRL, CACNA1C, DKK2, CAMKV, CCND2, ASAP2, FADS1, HERC1, TNS1, PCDH19, FAT4, ACAT2, MT-ND6, TNKS2, GYG2, PTAFR, MMD, VAMP5, STXBP1, CA4, SERPINA7, LRRC8C, IDO1, PITPNM2, PCDH1, AMOTL1, SLC16A1, ENG, ARHGEF10, ADGRD1, AZIN1, SOAT1, KIF13B, PARP14, EMCN, BST2, TES, LY6E, PRRC2B, RNF213, IDH1, SPTBN1, SLC36A1, INSR, TNFAIP1, CDS2, GCNT2, ITPR3, PEA15, IDO2, NRCAM, CAV1, SLC16A12, PLIN4, SLC6A15, CYP51A1, PECAM1, SEC14L1, ATP2B4, PSME4, DENND1A, PRG4, SAR1B, PODXL, ELOVL7, ACLY, DCHS1, PLVAP, CCNT1, HSD17B7, APAF1, DPP10, CAND1, MAST4, CDH13, STARD4, SNX31, RPS6KA2, SNRK, RFLNB, CDH5, SQLE, RAI14, SLCO2A1, DISC1, NES, IVNS1ABP, SEL1L, VWF, EHD2, PEAK1, INHA, ACSL5, C6, LRRC32, EPAS1, WDR82, TGFBR1, JAG2, ARHGAP23, ASAH1, EHD4, ESM1, FN1, HEG1, ADGRF5, THEM4, SLF2, ZBTB6, ACSF2, CCDC69, APOL5, FAT2, HMGCR, TSPAN18, SYT13, CHST3, FADS2, GALNT16, CA2, PLPP1, ENTPD1, UBE2D3, DDI2, LCOR, USP24, TAFA4

Column: Table_4.xlsx-Venn-Supplemental_Table_4_Genes_present_in_Venn_diagram; Table_4.xlsx-Venn-Unnamed_4
Caption: as input for Venn diagram and genes present on each intersection are provided in **Supplemental Table 4**  Complete list of genes presented in Venn diagram from the contrasts “day 5 treated over day 5 control,” “day 20 treated over day 20 control,” and “day 30 treated over day 30 control” and each intersection  Click here for additional data file
Genes (98): HYDIN, TUBB3, SERPINB10, SPI1, RASL12, MAFK, IFNE, EFHD1, ARHGDIB, SAMSN1, DNAH3, MEX3B, AGTR2, CARD9, NCAM2, C5AR2, CSPG4, CHAD, CLK1, KIF5A, MAP3K21, ERBB3, CDH6, HGFAC, ELOB, CIP2A, NCF4, CSRP1, FTL, MCTP1, DSTN, CAPN3, CYP1B1, KCNE4, SCAND1, ATAT1, PAQR5, ALDH8A1, CST7, ACTA2, ASTN1, ITGAM, RAB32, GALNTL6, CPEB3, FAM193B, TP53INP1, FCRLA, SMIM1, CITED2, DNAH10, PLS1, CHRDL2, CENATAC, ADGRG5, HAVCR2, COXFA4L2, CCL13, DOK5, VWA1, IDH2, IFI44, MARCO, ANXA5, MMRN2, GRK4, CLXN, ACTA1, SPINK5, CTTNBP2, GJA10, FUNDC2, GADD45GIP1, RALY, SERPINA5, MYL9, CD5L, ARMH1, SLC6A13, CRYAB, PCK2, S100A10, DAPL1, MS4A13, NXPH3, HOXD4, CKB, ERICH6, MFGE8, P4HA2, FLNA, FAT3, HAO1, AVPI1, GREM1, FXYD5, MCTP2, DES

Column: Table_4.xlsx-Venn-Unnamed_1; Table_4.xlsx-Venn-Unnamed_8
Genes (1177): CLSTN2, PPARG, MT-CYB, KLHL32, ST14, KIF2C, USP44, ZNF541, FIGLA, KCNQ2, SACK1D, RANBP17, ALKAL1, HTR1D, DPT, TNIP3, TSPAN15, MIOX, CFAP251, CCNL1, SLC16A14, PLSCR4, ITGA2, ITGA6, SCEL, LHX9, SNRPG, NLGN3, ETFDH, IZUMO1R, POPDC3, SLITRK4, APBA1, SNCAIP, PTPRE, PLA2G5, GLDC, SYT1, RPS12, CCDC107, DRD2, TGIF1, AADAT, MCHR1, PRLR, HTRA1, TMC3, ANGPTL1, ASB2, TTC22, ADRB2, ARRDC3, RPL3, CBR4, DIPK1B, SLCO6A1, IL10RA, ANO6, TCF23, CSTB, SLC26A7, RACK1, EGR1, KIRREL3, SPRYD7, CARD11, GULP1, MOB3B, EZH1, TMEM255B, EIF3G, CNRIP1, SOSTDC1, LRRN1, TESC, POU6F2, PTGER2, CDCA5, TM2D2, GPD1L, LTBP4, CCNE2, CHI3L1, FSIP1, MOXD1, ENO3, CH25H, TFPI, SNTB1, HMGN2, TRIP13, TNFRSF19, NOL4, CLIC2, ADCY5, CACNA1H, CCL2, A1BG, OCLN, ALX1, CD46, RPS3, C11orf91, LRRTM3, CDH11, TCF21, TMEFF2, FRMPD4, LRATD1, RFC3, APOB, ISCA2, IL3RA, HAUS8, PDE7B, C19orf67, SEC14L2, TCEA2, RPL28, TNFSF12, NXT2, GYG1, SLC52A3, RPL9, TLR3, GJA9, PKHD1, GFRA4, KIF1B, KCNQ5, EML6, PYROXD2, BTG4, DLG2, LCK, CXCL10, ADAMTS4, RPL35A, NUCB2, PLXNB1, ANGPTL7, MORC1, SLC9A7, CLDN10, OLFML3, LARP4, SLC35G1, RGS10, SERPINA12, ZMAT3, RPL12, LIN54, RTKN2, IGFBP6, DACT1, PRELP, CRLF2, RPL7A, BMP2, CPNE7, RPS15, MRTFB, SLC67A2, ST18, ESRP1, ENC1, CCDC136, TBCCD1, NAA20, ELN, TMEM163, ATP8B4, RGS5, CLIP3, SLC66A3, CD99, MAP2, TMEM135, HSDL2, PTPMT1, BARD1, RUNX3, PHACTR3, LPGAT1, ANKRD37, MACROH2A2, TRABD2A, COQ10A, CHGB, COL14A1, ELOVL5, ACYP2, MCOLN3, WIPF3, GPNMB, SYT9, GLP1R, SLC35F1, IRF6, CUZD1, CBLB, ITGAL, OLFML2B, TMEM100, FLCN, GPR39, F13B, TNC, JUNB, DHRS7C, GATA4, BOLA1, ST3GAL6, TOMM40L, EDEM3, CHIC2, RAD9B, RPS5, NOBOX, MCM5, UNC79, FAM178B, PPP1R15A, THBS4, CCL4, KTI12, EFCAB8, DDHD1, RHOBTB1, PIGM, GPAT2, MCM3, ZBTB12, NDRG2, ABI3BP, TLR6, CCL3, PPP1R12B, SH3TC2, STMN1, ASPN, ARHGDIG, ZFPM2, CARMIL1, FUT8, EPCAM, GIMAP4, RPS7, SALL1, B3GAT2, TRIB1, COA1, GIP, ACADL, CRACD, AP1M2, CHRDL1, UCP1, CCBE1, TDRD15, UGGT2, LALBA, DNPEP, CDH18, IQSEC1, ZNF132, OTX2, SH2B3, ERF, STK38L, RPL14, LRRC38, KLRB1, TGFBI, ASZ1, DMXL2, GLI2, FEZ1, DKK3, ZNF395, SNAP25, MDGA2, LEPR, TSPAN32, KAT2B, ZP3, SRSF7, PERP, PLPPR5, TMEM240, ADCY8, RALGPS1, EEF1A1, PENK, NLRP9, ZNF555, EGFLAM, CATSPER3, RPS11, MTFR2, SLCO1A2, ACOX1, MT-CO2, VMA21, ARHGAP21, THSD4, HS3ST1, BCL7C, LRRN3, CORO6, IGLON5, UHMK1, RAPH1, SERPINE2, STK26, HBP1, USH2A, PRKG1, MT-ND2, CYP26A1, RPS21, MAP1B, ERH, DERL3, CNTNAP4, PTPRN, CD44, KCNC4, NOTUM, PWWP3B, CPAMD8, MUC20, PIWIL3, NQO1, NLRP13, TNFRSF25, CD3G, GALNTL5, SMPDL3A, CD69, AMACR, TMEM171, FKBP5, ADAP2, CFAP119, SDHAF4, CCDC167, CERS4, FKBP11, NRG2, ATP6V0E2, TSPYL2, FER1L6, RPS27A, GPD2, RPL11, CMSS1, TMEM108, THNSL2, SLC13A4, ZDBF2, FAM180A, SLC25A23, ARL4A, ESR1, SCN5A, COLEC11, SSX2IP, MATCAP1, MALSU1, CORIN, DNAJC6, RAB27B, ENO2, EMCN, SLC25A43, SAA1, BMP15, IL17RD, ARMC2, DTNA, RAB38, TMEM183A, INA, FRAS1, ART3, CCDC6, NLRP8, CHL1, PLEKHB1, PRR32, BCHE, PCSK2, EMP1, RHOD, LAMC3, CCNF, NAALADL2, GEM, STEAP2, B3GNT3, GINS2, TSPAN4, UBASH3B, MT-ATP6, FAIM2, LONRF1, AP3M2, CDH19, RYR1, PA2G4, MECOM, ORC1, TARS3, LIPH, UCMA, IGFBP3, CDCA7L, DNAH1, RPS14, ACOT12, CIBAR2, OTOF, ARHGAP10, CSRNP1, PLB1, APMAP, SELE, ADGRB3, CENPN, LRFN5, RPL5, SEL1L, RPL18, PDE1C, JUND, ALPL, AKAP4, TXNDC12, PI16, SORCS2, TUBAL3, PALM, IRF1, IL1RN, SYNE3, ANKRD13B, DARS2, VCAN, RNF128, RORC, RUVBL2, TIGD2, MRAP2, FOXRED2, ZSCAN12, UNC80, LMNA, NPR3, CD2AP, PRAME, CPE, FBXW12, BMERB1, MCM2, GAD1, USP27X, TBX1, DPYD, FAM163A, EMX2, HIC2, FGF9, ZC3H12C, PAK5, SLC1A7, RALA, RASD1, SPC25, PVALB, RPL22L1, XKR4, GPX3, ABRACL, TCAIM, KBTBD8, EFHC2, TREH, SHFL, DRGX, DHRS7, CRABP2, TPGS2, FXYD4, TUBB, NHSL1, SLC2A13, BSND, CPZ, FOSB, B4GALNT4, MSLN, THBS1, MAP1LC3A, PBX1, IL6, VRTN, RPL27, IFT43, EIF4B, FAM20B, RSPO2, TCOF1, CNGB1, NEDD9, SEMA3D, F5, RCAN1, HPSE, PPIC, DHTKD1, GATA5, SMARCD3, C2CD2, TUBB2A, TBPL2, ANO4, RNF14, ZC3H12A, NR5A2, ATMIN, TOX2, CA12, MMP12, FGFR4, GABRG2, TMEM39A, PKNOX2, SYTL3, TMEM144, ARHGEF26, TM4SF1, COPRS, SPATA22, FDX1, NBEAL1, KIF1A, UBE2U, RAB29, SLC7A7, C1QTNF2, DUSP10, RAD51, PLA2G1B, WNT6, AURKB, CPA3, GGT7, LYPD3, PDGFRA, EPB41L2, GLI1, MT-ND4, EIF4E1B, PIWIL1, GLS, TRPA1, TGOLN2, ROBO2, ALDH1A2, UBE3D, MYL2, SERTAD1, NLRP5, PDE4A, CREBL2, KCNIP4, CFTR, ZNF366, MAGEB16, SNX10, SYNC, IFRD1, RREB1, SKP2, GRID1, TBC1D1, APBA2, SRGAP3, MTSS2, RPL10A, ABTB3, SUGP2, LBH, ERC2, GCSAML, PTK7, DUOX1, RPS27, ROR2, HDAC5, GALNT15, FMOD, DCLK2, ABCB5, TMEM74B, GUCY1A2, ANXA1, MAFF, TENM3, KCNG3, MYC, GFRA3, HAS2, P4HA1, SLC30A3, ERRFI1, SETD7, NPTX1, PHYHIPL, VIL1, RHOB, CGREF1, CCT4, PRIM2, USP50, SFRP5, NELL1, DCLK1, FBLN1, CSGALNACT1, NTNG1, RPS15A, MEIG1, AAGAB, LRP8, CENPW, MMP11, TMEM35A, TAPT1, KIAA0930, TNNI3, PADI6, RUNX1, GPR161, FRMD5, POLR3G, RDH12, ATP6AP2, PLAC8, EXOSC2, KCNIP1, CHST10, GADD45B, FAU, IL22RA1, PEX3, IMPDH2, NECTIN1, BMF, SLC38A1, IER2, IFI6, CCL26, JUP, NOTCH2, SORBS2, C18orf63, MYRIP, STC1, MANEA, CLIC3, TEX35, PGM5, CCN1, ITPRID2, NDNF, ZP4, CCDC30, CLPS, KCND3, FBXO5, RPL13A, MSR1, LPCAT1, SPO11, ZP2, UBA52, EIF3K, SRF, PLPP4, B3GALT2, CNKSR2, FBXO27, DDIAS, NSD2, SPEF2, ORMDL1, TAL1, FAM133B, BTG2, COMMD2, ENOSF1, TDRD1, CENPP, FKBP7, IGF2, NCAPH2, NELL2, MAN2A2, SNRPD1, ALDH1A1, CHST4, HTR1E, SCML2, OCA2, KLF15, LAMP5, GCLM, SLC22A3, RPL8, FANCD2, QPCTL, EBF4, GDF3, OPRD1, HOXA5, RND1, PHTF1, ADAD2, NR4A2, PCYOX1, EGR3, SLC45A1, CTSW, NMUR2, PDGFC, MLLT11, SHANK1, RPS8, TWF1, PROM1, CTSL, CCN2, SEMA3C, PPM1H, PCLO, CLSTN3, MRPL36, ANGPT1, CRIP3, PANK3, KLHDC8A, RPS6, CLDN1, TFDP2, MAP3K8, UTP25, EGR2, SEPTIN3, PDF, SLC25A33, MDGA1, SERTAD3, PATL2, SLITRK2, OLFM1, CDH3, MAGEL2, ZNF32, PRRT3, SHISA7, BTNL9, FXYD6, DCN, PCDH7, KIAA0319, VWA5B2, DUOXA1, ENPP6, MAST4, GRK5, DIPK2A, ITGA9, PRKAB2, AURKC, CBLN2, PMP22, RAP1GAP2, CYGB, BTF3, TGFBR3, MERTK, GABRR3, SOX17, OLFML1, SPP1, MT-ND4L, RBP7, TDP1, HAP1, UVSSA, HNRNPD, ARHGEF5, EPB41L3, NFIX, NCMAP, NRN1, RHBDF2, MCM4, FKBP6, EIF3D, EEF1D, GPR19, MOV10L1, FASLG, CD48, LIN28A, CAB39L, NDRG4, KLHL42, LNP1, SPMIP11, TIGD4, DUOXA2, SORCS1, DND1, GPRC5B, NODAL, POC1A, PROS1, MPPED1, ID3, TNFAIP8, NOL3, KIF21A, LRRC17, NT5DC3, NGEF, VEZT, OPN3, PNLDC1, PIGH, LSAMP, FAM216B, SPACA6, GRID2IP, ERO1B, PEX11B, RPS16, LAMC2, NEFM, SERTM1, NSUN7, NSL1, PDLIM1, NPY, IRX3, MMS22L, LAG3, TMEM132C, COX6A2, HNRNPA1, SLC18A2, ZFP36, MS4A2, SAXO1, H2AC6, GOLPH3L, PABPC4, LMNB2, MFAP2, PDE1B, RGS2, MAP1A, DNAJB1, HMCN2, CD9, PXDC1, FOS, CFAP53, PLEK2, DDX4, FGF1, UGDH, NPM3, ADAMTSL4, FAM241A, SRGN, MAMDC2, RPL7, BTG1, UNC13C, ICAM1, RBM47, MFSD2A, FANK1, TSPAN8, SLC1A1, TRIB2, RPS9, DIRAS1, ATP1A2, ANOS1, PTMA, PRSS35, PTPRD, PPFIA4, TSPOAP1, FHL1, FSTL5, TGIF2, PLAUR, LRP2BP, ANK1, HYI, ENTPD4, EXOC8, NR4A1, OR51E1, TLR7, CACNA2D1, GCAT, CPO, LHX8, CCDC110, SGIP1, DHODH, SCNN1A, PAQR3, SLC2A3, CAPN13, RPS4X, ALAS2, SLC38A5, NEO1, PIK3C2B, PIWIL4, KCNQ3, RGL3, COL4A6, CAST, DLEC1, GASK1A, MGMT, ADAMTS8, ELOVL2, ADAM18, RET, NLRP14, FSHR, C1QTNF7, PUS7, FCER1A, RPL32, GGT6, PRKAR1B, TACC3, MOCS3, PTGER4, EPCIP, ERCC4, CACHD1, CDC42EP4, CCL8, TEAD3, SOCS3, RUFY4, MYMK, RFPL4B, REEP6, EIF3H, ADCY2, PHB2, ADAMTS16, ILDR2, CRISPLD1, KIF13B, XKRX, RMDN2, ARFGEF3, SAV1, SUSD2, FILIP1, KLHL13, TMEM33, ATF3, HLF, CDC45, CHGA, BEX5, FOXK1, MAD1L1, SEC61G, MCM7, BLNK, SEMA5B, WWC1, LRRK2, RANBP3L, ARID5A, TBC1D16, HSD17B1, MT-ATP8, ETS2, CYYR1, RAVER2, ALOX12, TNFAIP3, TLE2, NECAB3, SMOC2, LAT2, DNAJB4, COL1A2, ATG16L2, LIN7A, PTGDS, EPHB2, IL2RA, CCL5, NFE2L3, CDON, TBXAS1, TNS4, GPRASP1, NUDT19, SHCBP1L, MAP1LC3C, PTPRS, SHANK3, SLC38A11, RECK, EPB41L1, PSMB9, SERPINA3, NAP1L2, PDE4D, RPS17, RPGRIP1, NPTX2, KIF22, CENPV, RGS4, SGK1, RBKS, RDH11, DIXDC1, KCNK13, NPAS2, PDGFRL, DNAH5, MAEL, RPS23, RPSA, EFNB3, BCL2L14, COBLL1, ARFGAP3, TERB1, CCNO, CLEC2L, NPY5R, A2M, EFEMP2, MYCBPAP, LTBP1, SCOC, KLRD1, F11, MT-ND3, IL1A, DUOX2, YES1, EPB41, LMCD1, ARSD, LRIT3, TMEM119, CLTCL1, NYNRIN, GNAL, EDIL3, CDH12, RNF19B, BANP, IL15RA, ARL6, BNC1, CDK2, SLAMF7, NTF3, NPM1, SOD2, HPGDS, TUBB6, PFKFB4, PTN, POGLUT2, SSBP2, CYP27A1, WEE2, RPL23, TNK1, TRPC3, SPTBN2, SPA17, PCSK6, TMPRSS13, EMC3, CACNA1G, NOSTRIN, PPARGC1A, GRTP1, NUDT12, NXPE4, RND3, CA5A, COL9A2, KIF5C, BLK, PTPRB, PGPEP1L, DNER, CORO2A, GAL, CCNA1, DAB1, RHPN2, DPYSL3, SALL2, NTNG2, AQP1, TPBG, CENPU, NFKBIA, MRPS35, MYO5A, MYO3A, RAB9B, AAK1, ZAR1L, CD38, RDX, ZBTB41, CABYR, LRRC3B, RNASEK, CEMIP, NOP53, SDR16C5, ZPR1, GAL3ST4, FOXP2, UGT8, AHCY, EFHC1, ESPL1, ADGRB2, PLEKHA7, MATN2, CNTN4, TMEM98, ACOT4, MIDN, MAP2K6, HYCC2, GRB7, MME, CCDC47, IQGAP2, COL16A1, ARSG, PLXDC1, COQ8A, IL1B, CMTM3

Column: Table_4.xlsx-Venn-Unnamed_2
Genes (28): AOC2, OLFM3, MYH11, CRYGS, SLC9B1, CA8, ACKR3, CUX2, AVPR1A, NIPAL2, TLDC2, TGFB3, ENTPD3, SCN2B, TREM1, SLC30A8, ACP3, FAM229B, RPL18A, ACTG2, SRPX2, CCDC80, SERPINE1, PTGFR, SNCA, SULT1E1, TAGLN, TMPRSS5

Column: Table_4.xlsx-Venn-Unnamed_5; Table_4.xlsx-Venn-Unnamed_9
Genes (251): CA2, SLCO2A1, EMB, TNFAIP2, VIPR2, GABRA4, NSRP1, CAPG, MTMR7, RNF213, RSF1, CCDC172, SLC6A20, CPT1B, SEMA3F, EHD4, GFI1, ENO4, CD109, MBNL1, IFI44L, CEP128, SQLE, LCOR, RCSD1, CTHRC1, TGM2, UGT1A6, TAX1BP1, ALAS1, SFRP1, TMEM26, ZNF831, ARID4A, PLIN4, LAMA3, KLHL21, NTRK1, PPIG, SLC13A1, GALNT3, PIK3R3, PON3, DNTTIP2, DHCR7, ANPEP, CYP51A1, CRADD, CREB3L2, FADS2, F2, HSD17B14, NEXN, PTK2B, HEY1, SERPINA7, DISC1, TYW2, SYNPR, CBR3, HERC6, CDO1, ZMAT1, FAT2, TAFA4, IL1R1, LDLR, PCDH19, SLC34A2, TNFSF9, ARHGAP6, GCNT7, IGSF10, REN, IL1R2, ADAMDEC1, TAOK3, MAP7D2, ACAT2, VWF, SHTN1, APLP1, SERPINI1, OAS3, GALT, SSB, CD34, FGL2, TRIM63, PTAFR, CCDC186, SYT13, EDNRB, ASAP2, CAMKV, MT-ND6, SLC6A17, TFRC, FDPS, TDRD9, BOD1L1, SCG3, ZNF697, NDST1, TBC1D15, TET1, VWDE, FADS1, KIF20B, RAI14, TM7SF2, C19orf38, TPR, PDE8B, B4GALNT3, EGF, TNFAIP1, NID1, HORMAD2, FYB1, LYG1, MGAT3, HMGCR, DAO, CCDC181, FN1, LRRC8C, CREG2, TSPAN18, FLT1, PTH2R, PODXL, KCNN2, CD93, SCN1B, PTPN14, AMPH, SELENOI, TBX20, UPK3B, CEBPZ, LRRCC1, LRRN4, MEOX1, PTPN20, CASP10, MET, MAP4K1, VWCE, ENTPD1, IDO2, ZC3H6, TFAP2B, CACNA1C, OOEP, SLC16A12, HSD17B7, ABCA1, CCND3, MFAP5, PITPNM2, ELAPOR1, BDH2, PCDH1, IDNK, ZNHIT2, LPAR1, MNS1, PTPN22, SYDE2, EIF2AK2, PARP14, TAGAP, CASP8, KCTD19, PIBF1, PRPF40A, GYG2, CLCN1, CDH13, ACLY, ACSF2, RSAD2, HGD, LTF, DLL1, SLC60A2, INSRR, CRIP2, CWC27, CDH5, SNX31, AGMO, GCKR, CCND2, SYTL5, ME3, ELF3, LTBP2, TWSG1, APLNR, SPINT1, ZNF821, LAYN, IFT74, CHST3, STARD4, ZNF292, SNRK, CCDC78, ESF1, AGBL3, DKK2, LRGUK, F2RL1, TMPRSS11E, CCR9, GALNT16, SLC13A2, SLC36A1, EEA1, SCAMP5, OMD, PTPRQ, BCL6B, RFX8, SLC6A15, ACOX2, ZNF782, JAG2, SOHLH1, CEP83, SLC26A3, FNDC4, CNTLN, MAP3K15, INHA, NEMF, SOAT1, LRRC9, DZIP3, MYH8, BST2, DSC2, FNDC1, INSYN2B, CMKLR1, EPAS1, TEX9, KTN1, RBM46
